Paper: PMC9732944
Source: Rummagene, which extracts columns of genes from supplementary tables. Genes are given as human symbols even where the study used another organism, and not in the table's order.

Column: Table_2.xlsx-Sheet1-Genes
Caption: We collected 16 genes involved in PM from the literature (5) ( **Supplementary Table S2**)  Click here for additional data file
Genes (16): AMD1, ARG1, ATP13A2, ATP13A3, AZIN1, AZIN2, OAZ1, OAZ2, OAZ3, ODC1, PAOX, SAT1, SLC18B1, SMOX, SMS, SRM

Column: Table_4.xlsx-Sheet1-gene
Caption: were highly expressed in cancer tissues, whereas PAOX and SMS had low expression ( **Supplementary Table S4**)  Click here for additional data file
Genes (5): ARG1, ATP13A3, PAOX, SMS, SRM

Column: Table_3.docx-0-Gene
Caption: QuantStudio 5 instrument (Applied Biosystems). The primer sequences designed for amplification are shown in **Supplementary Table S3**  Click here for additional data file
Genes (8): EDA, EMX2, ENPP5, GAPDH, OPCML, PCDHGC3, SEMA3G, SRM
